Source: Rummagene, which extracts columns of genes from supplementary tables. Genes are given as human symbols even where the study used another organism, and not in the table's order.

Genes (1361): ARHGAP24, CADM3, SLC20A1, MRPL23, LHX1, SNRPN, PGAP3, PRKCZ, SFPQ, NELFCD, RBBP5, CASZ1, RBM10, BUD31, NKTR, TEX13A, DNPEP, P2RX1, COX7A1, CLRN1, MYO1A, IFT38, AGTRAP, NUMA1, KL, ILF3, DDT, ADAMTS12, SUSD4, NFKBIA, RNF123, RBMS1, PSEN1, DYNLL2, HP1BP3, IFT172, OAZ1, CCNI, TMEM183A, MRPL12, ARAP1, GLIS1, SIX5, TNPO3, UBE2J1, NAV2, CDS2, ATF1, DRC8, SHARPIN, CDHR1, CLPTM1, ELOB, IPO9, NUDT10, NBL1, SCN11A, TEAD1, RPP25, MBD2, SIVA1, IFT74, ERBIN, OPCML, NTRK3, ACSL5, PSMB3, MAP1S, RPL35, CAB39L, RPL10A, UBE2T, TPM1, AK2, TET1, NSFL1C, KCTD2, HUWE1, E2F2, DNAJB9, YPEL3, DCLRE1C, EFEMP2, PARP6, ACTG1, TNXB, GLYATL1, WDR45, TTLL1, MLF1, STARD10, CUL4B, BCS1L, FCF1, IL1A, H3-3B, RECK, UBA1, HDDC2, PARD3, RTEL1, HNRNPD, ZNF408, MT1F, ACOT8, FNTA, ADGRL1, KIF1A, TCF7L2, RRAS, GK, PPP1R11, MAP3K12, RPLP1, SH3BP5, THSD7A, TRPA1, PWP1, HLA-G, TM4SF1, TPT1, SNX8, ATP11A, DEFB1, SH2B3, NGB, TCN1, GPR171, USP4, FBXL15, SFSWAP, KBTBD6, CYB5D2, ZXDC, TRIP11, PRPF40A, SAP30BP, HNRNPA2B1, CLN6, OR3A3, TTN, TUBA1C, ASCC2, NSMCE4A, COQ9, AP1B1, DMRT2, SERBP1, TNFRSF13C, MRAS, IGFBP6, PPIB, KMO, TUBB6, H2AX, SLC6A3, HDLBP, NDUFB10, GUCA1A, RXRB, CDK6, RARG, HINT2, SLC28A2, USP1, FERMT2, HIF3A, ZKSCAN1, ABCG2, PTK2B, DEF8, PPP2R2C, GALNT4, BAP1, COL5A1, CCNL1, PLOD2, DEFB103B, NEIL3, PON2, CAT, DNASE1, AMZ2, PDCL, WDTC1, CALD1, MNAT1, APOC4, GSR, SETDB2, ZDHHC9, RPN2, PSIP1, APEH, ILK, PMM1, BAGE, WBP11, RNF213, DCAF5, CLDN8, EIF4A1, MIPOL1, TUBA1B, ALX3, WDR13, CYP3A4, VTI1B, GRINA, SAMD10, ZFYVE16, CNOT10, SLC44A2, RTF1, UBE2L3, RPL13A, TMEM43, MAP3K6, STING1, KLHL24, TUSC3, LSR, SOX6, GDE1, DOLK, ZNF212, TNPO2, PLPP3, PBRM1, RPS18, PSMD4, PLEKHM2, ANKRD13A, KLF6, GALNT3, BRWD3, SLC39A8, MAST3, PPP2R5C, MTUS1, ATP1A2, LDB2, TRIM62, TFR2, NUCKS1, EGFL7, ZNF398, CD24, KLHL23, ZMYM3, FARS2, DND1, IFT27, POLR3H, NFIA, GYG2, PCM1, MAP7D3, EIF3A, ITGA11, FOXN4, LAMB1, VPS28, RALGPS2, MAN2B1, HEXA, SCAMP3, AKR1A1, CARS2, HNRNPLL, MED28, LSG1, FADS3, DPF3, CCNA1, PDE4DIP, DCAF4L1, BCCIP, OGT, ERCC3, GSPT1, TGOLN2, DDI1, MPP4, MMP24, CDH15, ICAM3, KRIT1, CHD4, PNKP, ZSCAN18, LYRM4, APRT, PROCA1, DHH, RAB11FIP4, NIT1, ZDHHC4, TUBB4B, GK5, MIER2, FBLN1, VPS13A, ITGA9, KY, CHI3L2, RBM4, TFCP2, RPS15, PTGDS, ESD, TTC21A, RAN, AKR7A3, SLC8A1, NFIB, EIF4H, TBL1XR1, RHBG, SUZ12, TUFM, TRIB2, NPR3, SOX4, GPX1, TRAPPC10, TSR1, TRAPPC2L, RPL13, PCDHB4, ACTR1A, GAMT, MRPL24, H1-10, PATZ1, CETN1, SLC25A29, ZFAND3, FOXO3, MMRN2, PLEKHB1, PPOX, LRRC59, PAQR5, ITCH, UTRN, CDK14, ZNF311, DLK2, SSTR2, MT2A, LY6E, DGKE, MICALL2, PLD1, CDH13, LARS1, CD34, TRERF1, FBN1, LHX2, CDC42SE2, CYB5R3, NMRAL1, PCNA, MED18, CHST8, SOX12, EMP3, EML1, UBE2C, FUT2, EPHA5, ACOX3, BEST3, SLC3A2, L3MBTL4, TAAR2, SH3BGRL3, TSPAN9, KISS1R, P4HB, TAOK3, TRAPPC1, FCRL5, SYNGR1, CPSF2, WBP1, ACADVL, BCAP31, ZNF202, PPIE, SHISA4, PEX13, POMZP3, IP6K2, HOOK3, ERBB3, CST1, STUB1, TUBA3D, GRB7, PNMA6A, PRAC1, CCDC107, FILIP1L, SOBP, GALNT5, PFKFB1, TTC33, UQCRC1, MRPL17, ZNF90, PCBP2, KIR3DL2, STRA6, TMPRSS3, MOG, TOE1, POLR2J2, HDGF, RASAL2, IL22RA1, PSMB4, HNRNPUL1, DHCR24, MRPS2, ADCY1, WNK3, CD320, NOSIP, KCNG1, RAD23A, MYO1C, SLC17A7, ELOA, OXA1L, SCAMP1, HRAS, TRAF4, PASD1, RPS9, UFC1, PDCD4, FOXN2, DCTD, ARHGAP26, BARX2, QTGAL, XKR6, MTF2, EIF3B, NDUFS8, EIF3D, ALDH8A1, COL20A1, BAHCC1, SCO2, SPAG1, PPIL2, SPDYE1, ZNF430, ENPP3, CYP39A1, FYN, PPP2CB, FOXI1, SMTN, LRRC42, ASAP1, HNRNPU, MRPL41, GPR83, BANK1, EXOSC6, LXN, WDR59, APC, NLGN3, LGR5, BTN3A3, MON1A, RANBP10, CCND1, PDCD6, ZDHHC19, GFPT1, PRMT2, FLOT2, PKM, PCNX1, IFT22, DHX30, KDM4B, USO1, CYB5D1, TXNRD3, TKT, WDR27, UBR3, DPM3, GUK1, RABAC1, SULT1A2, CNNM4, TCEA1, XYLT1, FMO5, DEFB108B, DHX33, POGK, POU5F1B, GABRA1, NFIC, SYDE2, SENP1, EEF1D, SYNJ2, DRC7, LRP1, COPE, STK38, DRAP1, CPAP, EPB41L4B, PSAP, ATP10B, WDR55, ZNF587, PDXK, CLU, PFDN5, CYP3A7, SEC24C, UBC, HNRNPC, ABCB7, LYNX1, CACNA1G, BMP1, TBL3, PANK2, AK7, POLR2F, ERAP1, TBC1D1, RAB32, CIAO3, SPTLC2, ELOF1, PLEKHF2, PLPBP, S100A6, CD22, ATG10, UGP2, TGM2, DHPS, GTF2F1, DNAI4, DDX50, SRA1, ST8SIA5, AP2A2, TECR, MRFAP1L1, CNKSR2, MT1G, TPCN2, ATP13A5, HSPB1, GLO1, CCDC15, EZH1, PAPOLG, NEK2, CELF1, MCAM, SEZ6L2, PRPF8, ABCA5, CFB, TTC3, AATF, NELFE, SEPHS1, CSDE1, PCDHGB5, VGLL3, MED22, CEP57, ADCYAP1, BANF1, CYP19A1, BCAT2, APOBEC4, ATP13A2, RANBP1, RAB3B, CLSTN1, ITSN1, BACH2, RACK1, SLC39A9, UBE2J2, CCR7, THOC5, RAPGEF6, FNIP1, GMPR2, RBM17, ZSCAN9, SELENOW, CRH, PALLD, PRKCH, EDC3, FCRL2, TUB, MAPKAPK5, RPL29, RPL3, PIP5K1C, HYI, IGFBP7, AIRE, EIF1, RPP14, ARMCX2, FJX1, TNS1, ZNF709, SRSF11, NEK4, CLN5, CRTAP, SLC38A12, MAS1, CDC16, IMPDH2, SMAD7, ADAMTS8, KIDINS220, DCXR, RPLP2, STAT3, GOLM1, GGT1, XRN2, PEBP1, CYP2E1, GLT8D1, SNX17, ZNF527, ECM1, GORASP1, SQSTM1, PLK3, KBTBD4, FASTKD4, OBSL1, NFASC, CEP83, ACP1, MDFIC, DYNLRB1, CPSF1, BCL2L1, DDX39A, ZNF688, NFATC2IP, CLK3, TGFBR1, POLDIP3, MARCHF3, BTG1, RGS11, UBAP2L, RAF1, FLNA, ZNF561, TIMM50, QKI, COPZ1, BAG1, CLPTM1L, RNF181, RARA, NUP85, PAPOLA, CAPNS1, NIFK, RABEP1, COQ4, ABCB1, NCAM1, RPL24, TCTN3, SLCO4C1, RBM5, RUVBL2, HSPA4, MYO1B, NHLRC3, ZNF106, PLCE1, ZBTB11, PRMT7, AGFG2, ASB15, MON2, DHX57, RASSF4, TRANK1, EMG1, LRRC2, MAP3K7, ZSCAN1, MMP28, RNPEP, MRPS15, WWP1, SPRN, ONECUT2, ZNF691, CTNNA1, SCYL1, CDR2, COX6A1, GNA11, SLC16A5, TMEM161B, YIPF5, TIGD1, LMO2, STX17, TRMT1, DHRSX, POLD2, CHCHD5, RPS10, ADAM29, ECSCR, PXMP4, PPIL6, ZFC3H1, CTSB, MANBA, GTPBP10, LCA5, EPHA3, RXYLT1, MAP3K20, ADGRG6, UBAC2, ARIH2, IFI27, WIPI2, LDHAL6B, NAT14, FOXJ2, KIF1C, GALNT10, ZFAND2B, DZIP3, HMGB1, ATF7IP, PCID2, GMPPA, MED14, EDNRA, HSPA13, SLC4A8, DYNC1H1, SIGIRR, PROKR2, COL4A1, ZNF514, LMO4, TAGLN2, NOS1, HOXD10, COX8A, NSMCE1, TRO, SLC16A7, METAP2, AIMP2, DEFA1, NXF1, ZFPM1, CYLC1, OOSP2, KLHDC4, PPFIBP1, BRPF3, TCIRG1, PAX8, PRKCE, TRAPPC5, LRRFIP1, PTPN22, NPC2, SSBP2, CER1, NUDC, TP53AIP1, PAGE1, FBXO4, RPL30, HGF, AP3D1, RAG1, CCDC57, AUP1, FADS1, CACNA1S, VDAC3, NCKAP5, SCRN1, NPAT, ZNF280D, CEP41, SKIL, IL1RAP, RGS16, CELA3A, TSSK6, DGAT1, ERN2, MANBAL, AKAP8L, AHI1, H2AZ2, MAP3K13, GAD2, GRIN3A, HTRA2, LDLR, RPL31, EIF3I, RRAGC, DFFA, FGF14, MRPS34, SUPT6H, DOK5, RTKN, BTN3A1, TAGLN, ETV1, SCD5, ZNF140, EXOC3, ENOX2, CSNK2B, GNPTAB, CES3, NEK6, SCAND1, ADGRD2, CD81, IL1RAPL1, HHATL, ULK1, FGFR1, ERLIN2, NAPRT, CTNS, VASH2, VARS1, LAGE3, LRRC41, TNFSF15, AP2S1, GTF3C3, SH2D4B, PRKAR1B, PSENEN, CSRP1, AGGF1, UBE3A, DCAF7, SPTBN1, METTL3, NEIL2, POU4F2, SLC26A3, XRN1, KDM4C, SERGEF, MAGI3, RAPGEFL1, PRCP, KLHL7, RNF34, PAWR, PMP22, PARP10, CCL16, ZNF286A, GZMM, PRMT5, HSDL2, NPL, MAST4, GPX4, FCN1, RNF26, PCDH1, PHPT1, L2HGDH, FLII, FOLR2, ADAMTS13, CABIN1, PLA2R1, MT4, PAG1, ATP6V1F, CHD5, NDUFB11, ZNRF1, MICAL2, ARID3A, TERT, MBP, KLF3, MYO5B, E2F6, COPS6, TP53I3, KIF20B, OSBPL11, NECAP2, KHSRP, PCSK7, USP6, H4C6, GLG1, HSBP1, PNN, GALNT6, TGFB1I1, NTN3, MDH1, ZRANB3, MED27, ARL2BP, NACA, ZNRD2, PLAAT5, HDGFL3, MT1HL1, GGNBP2, PTOV1, MECR, USP22, MCPH1, CAPRIN1, PPP1R12C, LINGO2, CHST6, E2F5, APOLD1, GPX3, MAF1, FMN2, NAA11, CEP89, SYNE1, GSTM3, ARAF, RXFP2, RAB24, RHOBTB3, PSMD7, TADA3, EXOSC1, MRPL14, AIPL1, ACBD3, CAVIN3, RNF135, SH3PXD2A, BLOC1S6, RPS16, PTGS1, RBM42, HPGD, IFNGR1, CD99, TOX4, CTSD, ECHDC2, NDUFA11, JAK2, TLR10, MYLIP, EIF2B2, MS4A1, OTOF, SMO, PDLIM7, DPM2, STX4, PHF20, PIF1, ANKRD24, SVEP1, DNAJC24, PLXNA4, PRELID1, ACTN1, ZFP41, CCDC40, COL13A1, ALK, MPST, ZNF638, L1TD1, CSRP2, DGCR8, APOE, NFRKB, PAK2, ANKRD20A1, NME9, CP, MAGIX, CAPN14, RPL4, B3GAT3, TUBB, PRKAG1, AGAP1, ERF, CELF4, DLX3, PAX2, PM20D2, PEF1, PABPC1, EFTUD2, TMEM171, STYXL1, EIF4G3, WDR89, ST3GAL3, TNRC6A, CTBP1, CACNA1C, EEF2, ABHD6, ZNF682, POLRMT, PLA2G12B, RNASET2, SETD2, EME2, SON, TMEM50A, MRPL28, SH2D1A, ACAA2, ACO2, DPYSL3, F11R, PLEKHG4, ZDHHC24, ADPRH, SNRPB, MRPS5, CIRBP, SP3, TTPA, FGF1, GAPDH, ABCB4, NRIP2, MAPK14, UBQLN3, MAP4, KPNB1, ASB6, FBLN5, SELENOM, PGLS, GAS6, ING1, HBG1, PPCDC, FTH1, SRSF9, SLC15A2, PITPNM1, CLIC4, MRPL4, FNBP1, TACC1, CASKIN1, UBE2G2, TMEM154, CD44, RASSF1, MORF4L2, SLC25A53, SLC6A11, SST, TMEFF2, NASP, PLEKHO1, DICER1, SLC25A23, EGFL8, CFAP65, LIM2, TNFSF13B, HTR6, MIF, ARHGEF7, ANKRD11, ANAPC5, TRIO, TIMP3, BRI3, GRIA3, MATN1, SPG7, GOSR2, CCN2, VKORC1, ENDOG, SEC14L1, CPQ, SPATA20, FAF2, TUBGCP2, NFAM1, GAR1, DEFB106A, RPS19, EOMES, FXYD5, KRI1, CABLES1, NECAB3, IQSEC3, ZNF763, TLN1, KLHL34, PPP3CC, RNF40, MCOLN1, LAMA2, OS9, EPPIN, NR1H2, SC5D, ADCY2, SCN3A, TSPAN2, SH2D3A, SKAP2, NARF, DENND2B, PWP2, MELK, WDHD1, RPL7A, DNAJC27, RPS2, CDKL3, SERTAD3, ZNF582, COG7, THYN1, CFH, TRADD, SYNPO, MICALL1, USP11, TTC17, LAMTOR2, DACH1, SEMA3B, GRHPR, RARRES1, IDH3G, ISG15, DEUP1, DDX31, RPL18, MCOLN2, TIFA, COL5A2, SMCR8, HINT3, SIM1, CCDC12, ZGPAT, MTPAP, ADAM22, SIGMAR1, MED16, RDH13, CLDN5, ARMC7, RPL11, MGAT1, TRPM1, MRPL35, ZNF91, CATSPERT, TMX2, AQP1, ERICH1, MT1X, DDX59, ASNS, DCAF8, PADI2, SPON1, PSMD9, TCTN1, SCAPER, TM7SF2, ARFIP2, PKIG, TEF, POLR3C, TUBB3, CNOT6L, FBXO32, ABL1, FHAD1, NLRP3, NT5DC3, FUS, METTL15, SERF2, ZNF385D, KANK1, ABCC9, GSTK1, EFHC1, PREP, NMNAT1, ZNF547, SLC16A11, MYL9, WWC2, ADAM33, IGF1R, ALKBH7, BACE2, ATP2A2, MACF1, RRBP1, UCKL1, ENTPD5, BAD, USE1, CUEDC2, DCAKD, GAS2L1, CELF5, FBXO7, PRDX5, MACROH2A1, UBE3B, SMUG1, MIPEP, PLEKHH1, NDUFB9, CSGALNACT1, STAU2, MTHFD2L, HLA-B, RPL28, SFXN3, ESCO2, FBXW5, GALNT18, LY6H, BMPR2, CRIP1, MKNK2, MED31, ALDOA, ZNF180, PIGG, ADCY3, TMIGD2, ZBTB47, SPP1, RPS6, AVPI1, SYVN1, CDC27, MCF2L, ORMDL2, HTT, AKAP13, MDM2, NOP14, MIA3, NPM1, TPR, ADD1, GNAQ, RAB4B, DUSP1, MCM3AP, CAVIN1, GLS, PHKG2, NOS2, ABHD5, PTPA, WFDC1, KIF5C, TUBA4B, SEPTIN4, SLC7A10, DDX41, DRC9, SLC22A17, CCDC85B, CRIM1, OR12D2, CRHR2, HLA-C, CREM, GPI, SH3GL3, GFRA4, MECOM, UGT2B15, PSMC3, CCNJ, POFUT3, IRX2, WNK1, MKI67, PERP, GGA3, ZDHHC2, DMXL1, COMMD9, CSTB, AK1, RTP4, TMSB10, SURF1, GADD45B, LRTM1, TPK1, DDX3X, TMED10, SAC3D1
Column: pone.0009872.s001.xls-Sheet1-Gene_Symbol
Caption: their biological process, as defined by GeneOntology terms (Table 3) (Full list available in **Table S1**)  The 891 genes downregulated and 561 genes upregulated in motor neurons with CHMP2B mutations, grouped into biological processes.(0.23 MB XLS)  Click here for additional data file

Paper: PMC2844426
